Paper: PMC13336508
Gene lists read by software from the paper's tables and supplementary files (Rummagene). Names were converted to human gene symbols, whatever the organism studied; row order is not kept.

Column: ADVS-9999-e75969-s001.pdf-3-Ligand; ADVS-13-e75969-s001.pdf-3-Ligand
Genes (10): CCL2, CORT, CRH, NPY, PDYN, PENK, SLITRK2, SLITRK4, SST, TAC1

Column: ADVS-9999-e75969-s001.pdf-3-Receptor; ADVS-13-e75969-s001.pdf-3-Receptor
Genes (11): ACKR1, CRHR1, GPR83, NPY1R, NPY5R, OPRL1, OPRM1, PTPRS, SSTR1, SSTR2, TACR1

Column: ADVS-9999-e75969-s001.pdf-4-Receptor; ADVS-13-e75969-s001.pdf-4-Receptor
Genes (19): ACKR1, ACKR2, BSG, EDNRB, ERBB4, FGFR3, FLT1, GPR83, KIT, NPY5R, OPRD1, OPRM1, PARD3, PTH1R, PTPRD, PTPRS, SSTR1, TACR1, VIPR2
